Paper: PMC12745313
Gene lists read by software from the paper's tables and supplementary files (Rummagene). Names were converted to human gene symbols, whatever the organism studied; row order is not kept.

Column: 12035_2025_5506_MOESM1_ESM.xlsx-Sheet1-Unnamed_2; 12035_2025_5506_MOESM2_ESM.xlsx-Sheet1-Unnamed_2
Genes (431): ABHD1, ABI2, ABITRAM, ABRAXAS2, ACAD10, ADAMTS7, ADAMTS8, ADD1, AGAP3, AGBL5, AGER, AKAP10, ALDH1A2, ALDH2, AMPD3, AMT, AMZ1, ANGPT1, ANKHD1-EIF4EBP3, ANKRD13B, ANKRD54, AP4S1, APBB2, APBB3, APOE, ARHGAP27, ARIH2, ARL17A, ARMC9, ATF7, ATXN2, BAG6, BAIAP2L2, BCAN, BCAT1, BET1L, BLK, BNIP3L, BPTF, BRAP, BRSK2, BTN2A1, BTN3A2, C16orf95, C17orf58, C20orf173, C22orf23, C3orf62, C8orf82, CACNB2, CADM2, CALCRL, CAMTA1, CARF, CASTOR1, CATSPER2, CC2D2A, CCDC157, CCDC43, CCDC71, CCDC88C, CD14, CDC20, CDH11, CDHR4, CDK12, CDKN2C, CELF4, CELSR3, CENPK, CEP57, CGREF1, CHCHD3, CHN2, CHRNB4, CLCN2, CLIC1, CLK2, COL4A1, COLEC10, CORO6, CPA3, CPED1, CR1L, CRB1, CRHR1, CSTPP1, CTNNAL1, CTNND2, CYP20A1, CYSTM1, DAAM1, DAG1, DCAKD, DCC, DCDC1, DCLK2, DDR1, DEPTOR, DLG2, DNAAF19, DNAJC1, DNAJC13, DNAJC24, DPYSL5, DRG1, DST, EEF1AKMT2, EFCAB5, EFNA1, EFNA3, EFTUD2, EGFR, EHMT2, EIF2B5, EIF3L, EIF4G1, EIF4G3, ELF1, ELL, EMILIN1, ENO4, ENPP2, ENPP6, EPAS1, EPHA3, ERI1, ERP29, FAF1, FAM107B, FAM131A, FAM227A, FAM53B, FAM76B, FANCA, FAT3, FAT4, FBF1, FBXL13, FBXL7, FBXO16, FRMD4B, FXR2, FYN, FZD3, GAL3ST1, GALK1, GAP43, GATA4, GBX1, GCAT, GDF5, GFAP, GJC1, GMNC, GNA12, GNA13, GPSM3, GRINA, GTPBP1, H1-5, H2AC16, H2BC13, H2BC15, H2BC5, H3-3B, H3C12, H4C13, H4C8, HAPLN1, HARS1, HARS2, HBEGF, HEATR5B, HECTD4, HEXIM2, HEY2, HFE, HIC1, HIGD1B, HLA-B, HLA-C, HLA-DQA1, HLA-DRB1, HMGN1, HNRNPH1, HNRNPK, HP1BP3, HSPB6, ICA1L, IHO1, IL11, ILRUN, IMPDH2, INA, IP6K1, IP6K2, ISYNA1, ITIH4, JADE2, JAG2, JAK1, JOSD1, KANSL1, KDM2B, KHK, KIAA1614, KIF17, KIF18B, KIF6, KIT, KLF3, KLHDC8B, KLHL24, KMT2B, KPNA2, KRTCAP2, LIN37, LMF1, LPAR1, LRCH1, LRP8, LSM2, MAFF, MAP1A, MAP2K4, MAP3K12, MAPKAPK5, MAPRE3, MAPT, MAST4, MC1R, MCF2L, MED1, MEF2D, MEIS2, MFHAS1, MICALL1, MLLT10, MPL, MPPED1, MSI2, MSRA, MST1, MTMR2, MTX1, MUC1, MUCL3, NAA25, NAV2, NBEAL1, NCKAP5, NCKIPSD, NCOA7, NDUFA2, NEURL1, NF1, NFASC, NICN1, NMT1, NOS1AP, NPLOC4, NPRL2, NSF, NSRP1, NTN1, NTN4, NUAK1, OR2B2, OR5V1, OSM, P4HTM, PACSIN3, PAPPA, PARD3, PARP10, PCBP2, PCGF6, PDGFA, PDZRN4, PFDN1, PICK1, PITPNM2, PLA2G6, PLCD3, PLCG1, PLEC, PLEKHG1, PLEKHM1, PLXNA2, POLR2F, POLR3K, PPP1R9B, PPT2, PPWD1, PRDM5, PRKAR2A, PRRC2A, PSMD1, PTCH1, PTK2, PTPN1, PTPN11, QRICH1, RAB6A, RAPH1, RASGEF1B, RASGRP3, REST, RHOA, RIC8A, RMI1, RNF123, RNF130, RNF185, RNF215, RNF5, ROBO1, ROBO2, RP1L1, RPL6, RSPO3, RUFY1, RUNX2, SBSPON, SCFD2, SEC14L2, SEMA3A, SEMA3E, SEMA3F, SEPTIN9, SF3A1, SFTA2, SGTB, SH3PXD2A, SHBG, SKIDA1, SLC13A3, SLC16A8, SLC25A20, SLC27A1, SLC35A4, SLC44A4, SLC4A9, SLC50A1, SLC6A4, SLCO1A2, SLIT1, SLX4IP, SP1, SPATA2L, SPIRE2, SQSTM1, SRA1, SSBP4, SSH2, STN1, STPG2, STRC, STRN, STRN3, STX6, STX8, SUN2, SUPT3H, SYN3, SZT2, TAF5, TBC1D10A, TCF25, TCTA, THADA, THBS3, TIE1, TMCO6, TMEM116, TMEM214, TMEM221, TMEM258, TMEM81, TNFRSF11B, TNIK, TRAFD1, TRAIP, TRAPPC13, TRIM23, TRIM26, TRIM27, TRIM31, TRIM38, TRIM46, TRIM47, TRIM65, TRIOBP, TUBB, TUBB3, TUSC2, UBA7, UNC13D, UNK, UQCC1, USP19, USP4, VARS1, VAX1, VCAN, VMP1, VWA7, WBP2, WDR12, WDR55, WDR6, WNK2, WNT3, XKR6, XRCC4, YLPM1, ZBTB20, ZBTB32, ZBTB7A, ZFP57, ZIC1, ZIC4, ZKSCAN3, ZKSCAN4, ZKSCAN8, ZNF165, ZNF423, ZSCAN12, ZSCAN31, ZSCAN9
